Paper: PMC12677590
Gene lists read by software from the paper's tables and supplementary files (Rummagene). Names were converted to human gene symbols, whatever the organism studied; row order is not kept.

Column: ADVS-12-e00177.nxml-Table_1-Protein
Genes (7): SRRM2 FSD1 MAGI3 P2RX3 CALU STRAP XRN2
